Paper: PMC11172617
Gene lists read by software from the paper's tables and supplementary files (Rummagene). Names were converted to human gene symbols, whatever the organism studied; row order is not kept.

Column: ijms-25-05877.nxml-Table_1-Key_Genetic_Alterations
Genes (7): ADAR, B2M, PBRM1, PTEN, PTPN11, SMARCA4, SMARCB1

Column: ijms-25-05877.nxml-Table_1-Unnamed_1
Genes (6): CDK6, EGFR, IRF2, KIT, MAP3K4, RB1
